Paper: PMC10685746
Source: Rummagene, which extracts columns of genes from supplementary tables. Genes are given as human symbols even where the study used another organism, and not in the table's order.

Column: aim-26-186-s001.xlsx-Iran-Gene_Symbol_All_Genes_identified_in_our_cohort
Genes (310): ABAT, ABCA2, ACACA, ACBD6, ACO2, ADAM28, ADGRG1, ADK, ADRA2B, ADSL, AHI1, AHSG, AIMP1, AK1, ALDH3A2, ALDH5A1, ALMS1, ALS2, AMER2, AMHR2, AMT, ANAPC2, ANK3, AP1S2, AP4B1, AP4E1, AP4M1, AP4S1, ARHGAP32, ARL14EP, ARPIN-AP3S2, ARX, ASAH1, ASCC3, ASCL1, ASNS, ASPM, ATF7IP, ATP13A1, ATP1A3, ATP2A1, ATP8A2, ATRX, B3GALNT2, BBS7, BBS9, BCAS3, BCL11A, BOD1, CA2, CA8, CACNA1C, CACNA1G, CAPN10, CAPN9, CASK, CASP2, CCNA2, CCNT2, CD163L1, CDK10, CDK5RAP2, CDK9, CDKN2AIP, CENPF, CEP104, CHMP1A, CKAP5, CLIP1, CLN3, CLPTM1, CNKSR1, CNPY3, CNTNAP2, COL18A1, COQ5, CPAP, CPLANE1, CTNNA2, CUL4B, CYP27A1, DDX3X, DDX50, DHCR24, DIAPH2, DICER1, DNAH3, DNM1L, DRD2, DYM, EEF1B2, EFTUD2, EHMT1, ELP2, EMC8, EML3, ENTPD1, ERLIN2, EXOSC2, EXOSC3, EXOSC5, EZH1, FARS2, FASN, FAT4, FBXO11, FDPS, FMN2, FOLR1, FOXR2, FRY, FSCN1, FUCA1, FYRD1, FZD3, GALT, GAMT, GCN1, GLS, GMPPA, GON4L, GPAA1, GPT2, GRIN2B, GRM1, GRM7, GUF1, H1-2, H3-4, H4C2, HADH, HDAC8, HEMK1, HEXA, HIVEP3, HMGCLL1, HNMT, HNRNPL, HSPG2, HTR2A, HYCC1, ILF3, INPP4A, IQSEC2, ITGAV, ITIH6, ITSN1, KAT6A, KCNK6, KCTD7, KDM5A, KDM5C, KDM6A, KDM6B, KIF11, KIF4A, KIF7, KLHL27, KLHL33, KMT2A, KPNA7, L2HGDH, LAMA1, LARP7, LDB3, LINS1, LPIN3, LTN1, LYST, MADD, MAN1B1, MAN2B1, MBOAT7, MED13, MED13L, METTL5, MFSD2A, MRPL10, NAGLU, NAT10, NDST1, NEURL4, NFXL1, NGLY1, NHLRC2, NLRP4, NTN1, NTNG2, OCM2, ORC1, OTUD5, P4HA3, PANK2, PARP1, PCLO, PDHX, PECR, PEPD, PEX11B, PEX6, PGAM5, PGAP3, PHF8, PHLPP1, PIDD1, PIWIL1, PLA2G6, PLIN1, PMM2, POLA1, POLR3B, POLRMT, POMGNT1, PPP1R35, PQBP1, PREP, PRKCG, PRKRA, PRMT9, PRRT2, PTRH2, PYCR1, RAB3GAP1, RABL6, RALGAPA1, RALGDS, RCAN1, RDH11, RGS6, RGS7, RIPPLY1, RNASEH2C, RNF5, RNFT2, SASS6, SCAPER, SCGN, SCN8A, SETBP1, SGMS1, SHANK3, SIK1, SIX4, SLC25A23, SLC2A1, SLC31A1, SLC35A2, SLC6A17, SMYD5, SNX14, SP2, SPP1, SPR, SPTBN2, SRD5A3, STAMBP, STIL, SUCLA2, SUMF1, SURF1, SYCN, TAF1, TAF2, TAF6, TBC1D23, TCF20, TG, TH, TMED7-TICAM2, TMEM135, TMEM67, TRAPPC9, TRIM47, TRIO, TRIP12, TRMT1, TRMT10A, TRPM6, TRRAP, TSEN54, TTC5, TTI1, TTI2, TUB, TWNK, UBE3B, UBR4, UBR7, UNC80, USP9X, VLDLR, VPS13B, VPS13C, VRK1, WDR13, WDR45B, WDR62, XPNPEP2, XPOT, XRRA1, YARS1, YTHDF1, ZBTB11, ZBTB40, ZCCHC8, ZEB2, ZFAND2B, ZNF335, ZNF526, ZNF804A

Column: aim-26-186-s001.xlsx-Iran-Gene_Symbol_The_Most_Common
Genes (67): ADGRG1, AHI1, AIMP1, AK1, ALS2, AP4B1, AP4E1, AP4M1, AP4S1, ASNS, ASPM, ATP8A2, ATRX, B3GALNT2, BBS7, BBS9, CAPN10, CAPN9, CASK, CDK5RAP2, CEP104, DDX3X, DDX50, DYM, ELP2, ERLIN2, EXOSC2, EXOSC3, EXOSC5, GAMT, GMPPA, ITGAV, KIF11, KIF4A, KIF7, L2HGDH, LARP7, LINS1, MAN1B1, NDST1, NEURL4, ORC1, PIDD1, PRKCG, PRRT2, RDH11, RNASEH2C, RNFT2, SCAPER, SRD5A3, SUCLA2, SURF1, TAF1, TAF2, TAF6, TMEM67, TRMT1, TRMT10A, TSEN54, TTC5, TWNK, UBE3B, VPS13B, WDR62, ZNF335, ZNF526, ZNF804A

Column: aim-26-186-s001.xlsx-Pakistan-Gene_Symbol_All_Genes_identified_Pakistanian_cohort
Genes (124): AACS, ABI2, ADGRG1, ADGRG2, AFF3, ALDH3A2, ALG3, AP4M1, AP4S1, APTX, AREL1, ARHGEF6, ARL13B, ASPA, ASPM, ATP8A2, ATRX, BBS7, BDNF, C22orf31, CAPN12, CAPS, CC2D2A, CCDC82, CNTN2, DCPS, DCTN2, DHCR7, DMBT1, DOCK8, DPH1, DUOX1, DUOX2, ERCC8, EXTL3, FBXO31, FBXO47, FLNA, FMN2, FMOD, FRAS1, FRY, GGN, GMPPA, GNE, GPAA1, GPT2, GRIN2B, HGSNAT, HNMT, IMPA1, KCNA2, LAMC1, LRP2, MAGEA11, MAN1B1, MAN2B1, MAP3K7, MAPK8, MBOAT7, MDGA2, MECP2, MED23, MEGF9, METTL23, METTL4, METTL5, MFSD2A, MKKS, MPDZ, NAGS, NSUN2, OR2A12, PEX1, PGAP1, PGAP2, PIDD1, PMM2, POMT2, PRKAR2B, PSPH, PUS7, RGR, SCN1A, SDK2, SLAIN1, SLC13A5, SLC7A10, SMARCA1, SPATA13, SPG11, SRD5A3, SUMF2, SYNE1, SYNRG, TANGO2, TBC1D23, TBC1D8, TCTN2, TDP2, TET1, TG, TM2D3, TMEM135, TMEM222, TMEM67, TPO, TRAPPC6B, TRAPPC9, TRMT1, TSHR, TUSC3, UBA7, UBE2J2, USP44, VPS13B, VPS35, WDR62, WDR73, WFDC1, ZBTB11, ZFYVE26, ZNF41, ZSCAN25

Column: aim-26-186-s001.xlsx-Pakistan-Gene_Symbol_The_Most_Common
Genes (14): ADGRG1, AP4M1, AP4S1, ATRX, CCDC82, FMN2, GNE, GPT2, HGSNAT, MAN1B1, METTL23, PIDD1, TDP2, VPS13B

Column: aim-26-186-s001.xlsx-Arabs-Table_S1_The_genes_used_for_the_comparison
Genes (326): ABAT, ACTB, ADAT3, ADIPOR1, ADK, ADRA2B, AFG2A, AHI1, ALDH5A1, ALDH6A1, AMPD2, ANKHD1, AP3B2, AP4M1, AP4S1, ARFGEF2, ARFGEF3, ARHGAP33, ARID1B, ARL14EP, ARL6IP6, ARV1, ASNS, ASPH, ASTN1, ASTN2, ATN1, ATOH1, ATP13A1, ATP2C2, ATP8A2, ATRX, BBS5, BDH1, BLTP1, BRAF, BRCA2, BTN2A2, BTN3A2, C12orf57, C16orf90, C19orf12, CA2, CACNA1G, CACNA1H, CACNA2D1, CADPS, CAPN3, CAPS2, CBS, CC2D1A, CDH11, CDK9, CDKL5, CEP290, CEP76, CFAP410, CHAF1B, CHD1L, CHST14, CKAP2L, CLHC1, CLIP1, CLP1, COG5, COG6, COQ8A, CPAP, CPLANE1, CPNE6, CRBN, CREBBP, CRIPT, CTSD, CTU2, CYP27A1, CYP2U1, DARS2, DCAF17, DDHD2, DENND5A, DHCR7, DIAPH1, DMBX1, DNA2, DNAH14, DNAJC3, DNHD1, DOCK6, DYRK1A, EDC3, EEF1D, EHMT1, EIF4A2, EOGT, ERLIN2, EVC2, EXOC4, EZR, FAM120AOS, FAM177A1, FAM20C, FAR1, FARS2, FBN1, FBN2, FBXL4, FBXO11, FERRY3, FEZF2, FHIP2A, FKBP14, FKRP, FMN2, FMO4, FNDC3A, FOXG1, FOXRED1, FRRS1L, FUCA1, GALNT2, GATAD2B, GCC2, GCDH, GEMIN4, GJC2, GM2A, GNAS, GNPAT, GRAMD1B, GRM7, GTF3C3, H2BW2, HACE1, HACL1, HELZ, HEPACAM, HGSNAT, HIBCH, HIRA, HMG20A, HOXA1, HSD17B4, HYAL2, ICE2, IFT122, INIP, IRX5, ISCA2, KCTD18, KCTD3, KCTD7, KDM6B, KIAA0586, KIF7, KLHL24, KMT2A, KMT2B, KMT2D, L1CAM, L2HGDH, LAMA1, LAMB2, LARGE1, LARS2, LENG8, LINS1, LRCH3, MADD, MAGI2, MAMDC2, MAN1B1, MAN2B1, MATN4, MBL2, MBNL3, MCOLN1, MCPH1, MECP2, MED17, MED23, METTL5, MFF, MFSD11, MFSD8, MGAT2, MGME1, MICU1, MRI1, MTHFR, MTR, MTRFR, MYO18B, MYOCD, NAPB, NAXE, NCKAP1, NDST1, NECAP1, NEK9, NFASC, NFIX, NID1, NKX6-2, NPC2, NPHP4, NSD1, NTRK1, NUDT2, OCLN, OCRL, OPHN1, PAH, PANK2, PARD6A, PCDHGA10, PCNT, PGAP1, PGAP2, PHC1, PHIP, PIANP, PIGA, PIGQ, PIP5K1A, PLK2, PNKP, POC1A, POMGNT2, POMT1, POMT2, PPFIA1, PPP1R21, PPP2R1A, PPP2R5D, PPRC1, PRMT7, PROCA1, PRRT2, PSAP, PTEN, PTPN23, PTRH2, PTRHD1, QRFPR, RAI1, RELN, RFT1, RGL1, RMP64, RNF216, RXRB, RYR1, SBDS, SBF1, SCN1A, SEC23IP, SEC24D, SEPSECS, SETBP1, SETX, SIL1, SLC12A2, SLC13A5, SLC1A4, SLC25A19, SLC39A14, SLC44A1, SLC45A1, SLC6A8, SLK, SMG9, SPDL1, SPOUT1, SPTBN4, ST7, STIL, STX1A, SV2C, SYDE2, SYNGAP1, TADA1, TAF1, TANGO2, TCTN1, TECPR2, TH, THG1L, THOC6, TMEM147, TMEM231, TMEM237, TMEM92, TMTC3, TNIK, TP53TG5, TPP1, TRAK1, TRAP1, TRERF1, TRMT1, TRMT10A, TSEN15, TSPAN18, TTC28, TTI2, TUBAL3, TUSC3, UBE3A, UBE3B, UBE4A, UFC1, UNC80, USP2, VPS13B, WASHC4, WASHC5, WDR35, WDR45B, WDR62, WWOX, XIRP1, XRCC4, ZFAT, ZMYM5, ZNF668

Column: aim-26-186-s001.xlsx-Arabs-Unnamed_1
Genes (54): ADAT3, AHI1, AP3B2, AP4M1, AP4S1, ARFGEF2, ATP8A2, BRAF, C12orf57, CDKL5, CLHC1, COG6, COQ8A, CPLANE1, CREBBP, CTU2, CYP27A1, CYP2U1, DDHD2, DENND5A, FERRY3, FKRP, GEMIN4, GTF3C3, INO80, LAMA2, MADD, MECP2, METTL5, MFSD8, MGAT2, NSD1, NTRK1, PCDHGA10, PGAP1, PLA2G6, POC1A, POMT1, POMT2, PRRT2, PTRH2, RELN, SETD5, SIL1, SPART, TAF1, TBCK, TRAK1, TRAPPC9, TRMT1, TRMT10A, UNC80, WDR81, ZNF526
